Paper: PMC10837665
Gene lists read by software from the paper's tables and supplementary files (Rummagene). Names were converted to human gene symbols, whatever the organism studied; row order is not kept.

Column: main.nxml-Table_1-Gene_name
Genes (7): CRACD DAB2IP FAM124A FCHSD1 FYCO1 HNF1B ZNF827
